Paper: PMC8068569
Source: Rummagene, which extracts columns of genes from supplementary tables. Genes are given as human symbols even where the study used another organism, and not in the table's order.

Column: v1.xml-Table_2-Gene_Symbol
Genes (38): AHSG, ENPP1, LBR, NRROS, CASR, ABCC6, FAM20A, PDGFRB, MYORG, SAMD9, JAM3, FGF23, NOTCH1, DDR2, GBA1, XPR1, ANKH, ATF4, JAM2, CTC1, TRIM24, SLC29A1, ADIPOQ, MGP, ISG15, TNFRSF11B, SLC20A2, PCDH12, APOE, SPP1, KL, GALNT3, OCLN, STN1, PDGFB, CA2, NT5E, GGCX
